Paper: PMC11655647
Source: Rummagene, which extracts columns of genes from supplementary tables. Genes are given as human symbols even where the study used another organism, and not in the table's order.

Column: 41420_2024_2252_MOESM2_ESM.pdf-0-Protein_name
Genes (9): HSPA8, HSPA1A, MAP1LC3A, GOLGA2, OS9, CREB3L4, UBE2J1, GOPC, GAPDH
